Paper: PMC4200441
Gene lists read by software from the paper's tables and supplementary files (Rummagene). Names were converted to human gene symbols, whatever the organism studied; row order is not kept.

Column: ejhg201435x1.doc-0-Nuclear_gene
Caption: Click here for additional data file
Genes (10): SURF1, TMEM70, NDUFS2, MPV17, TK2, SUCLA2, RARS2, POLG, NDUFV1, DGUOK
